Paper: PMC3076254
Source: Rummagene, which extracts columns of genes from supplementary tables. Genes are given as human symbols even where the study used another organism, and not in the table's order.

Column: 1476-511X-10-45.nxml--APOA1
Genes (5): BAG6, C6orf47, CLIC1, GPANK1, PRB3
